Paper: PMC10276279
Source: Rummagene, which extracts columns of genes from supplementary tables. Genes are given as human symbols even where the study used another organism, and not in the table's order.

Column: main.pdf-1-Marker; main.nxml--Marker; main.nxml--Marker_expression
Caption: of hematopoietic lineage (CD34 and CD45), used as a negative control, were not detected (**Table 3**)  Detection of the expression of markers using flow cytometryCD73CD90CD105CD29CD44CD45CD34CD146VimentinDesminα-SMAALDH
Genes (7): CD34, CD44, ITGB1, MCAM, NT5E, PTPRC, THY1

Column: main.nxml--Gene
Genes (9): ALPL, B2M, CD34, CD44, ITGB1, MCAM, NT5E, PTPRC, THY1
